Source: Rummagene, which extracts columns of genes from supplementary tables. Genes are given as human symbols even where the study used another organism, and not in the table's order.

Genes (851): ABCA2, ABCA7, ABCC1, ACAA2, ACE, ACE2, ACHE, ACP2, ACP3, ACTB, ACTG1, ACTN4, ACVR1, ADAM10, ADAM15, ADAM17, ADAM28, ADAM8, ADAM9, ADAMTS15, ADGRA3, ADGRF1, ADGRF4, ADGRG1, ADGRG6, ADGRL1, ADGRL2, AGA, AGRN, ALCAM, ALG12, ALG9, AMIGO2, ANO6, ANTXR1, ANXA1, APLP2, APMAP, APOL1, APP, APPL1, AREG, ARSB, ARSD, ARSK, ARSL, ASAH1, ASPH, ATF6, ATF6B, ATM, ATP1B1, ATP1B3, ATP2C1, ATP6AP1, ATP6V0A1, ATP6V0A2, ATRN, AXL, AZGP1, B3GALNT1, B3GALT5, B3GLCT, B3GNT2, B3GNT3, B4GALT3, B4GALT5, BCAM, BCHE, BMP1, BPIFB1, BPNT2, BSCL2, BSG, BST1, BST2, BTD, BTN2A1, C1GALT1C1, C1RL, C1orf159, C3, CA12, CACNA2D1, CACNG6, CADM4, CALR, CALU, CANT1, CASD1, CCDC134, CD109, CD151, CD164, CD180, CD274, CD276, CD302, CD38, CD40, CD44, CD46, CD47, CD55, CD58, CD59, CD63, CD68, CD74, CD82, CD9, CDC50A, CDC50B, CDCP1, CDH2, CDH3, CDH6, CDS2, CEACAM1, CEACAM5, CEACAM6, CELSR1, CELSR3, CEMIP, CEMIP2, CERCAM, CERS2, CERS4, CERS5, CERS6, CFH, CFI, CHD2, CHPF2, CHST12, CHST14, CHST3, CHST4, CHST6, CHST7, CHST9, CHSY3, CLCN2, CLCN3, CLDND1, CLIC1, CLN5, CLPTM1, CLPTM1L, CLSTN2, CLU, CNNM2, CNNM3, CNNM4, CNPY3, CNTNAP1, COL12A1, COL14A1, COL18A1, COL22A1, COL6A1, COL6A2, COL7A1, COLGALT1, COLGALT2, CP, CPD, CPM, CPQ, CPVL, CREB3, CREG1, CRELD1, CRELD2, CRIM1, CRTAP, CSGALNACT1, CST6, CTBS, CTSA, CTSB, CTSC, CTSD, CTSF, CTSH, CTSL, CTSV, CXADR, DAG1, DCBLD1, DCBLD2, DDX6, DGCR2, DNAJB11, DNASE1L1, DNASE2, DPP4, DPP7, DSC2, DSC3, DSG1, DSG2, DSG3, ECE1, EDEM1, EDEM3, EFCAB14, EFNA1, EFNA4, EFNA5, EFNB1, EFNB2, EGFR, EIF2AK3, ELAPOR2, ELOVL4, EMB, EMC1, EMC10, ENDOD1, ENPP1, ENPP4, ENPP5, ENTPD3, ENTPD5, EOGT, EPCAM, EPDR1, EPHA2, EPHA3, EPHB2, EPHB4, EPN2, ERAP1, ERAP2, ERBB2, ERBB3, ERGIC2, ERLEC1, ERLIN1, ERLIN2, ERMP1, ERN1, ERO1A, ERO1B, ERVMER34-1, EXT1, EXT2, EXTL3, F11R, F2R, F3, FAM174A, FAM20B, FAM20C, FAM234A, FAM234B, FAS, FAT1, FBLN1, FCGRT, FGFR3, FGFR4, FHL2, FICD, FKBP10, FKBP14, FKBP7, FKBP9, FKRP, FLNA, FLRT3, FN1, FOLR1, FOXRED2, FRAS1, FREM2, FRRS1, FSTL1, FSTL3, FUCA1, FUCA2, FURIN, FUS, FUT4, GAA, GABRP, GALC, GALNS, GALNT1, GALNT10, GALNT3, GALNT4, GALNT5, GBA1, GCNT1, GDE1, GDF15, GGCX, GGH, GGT1, GGT7, GINM1, GLA, GLB1, GLB1L, GLG1, GLMP, GLP1R, GLRB, GLT8D1, GNPTAB, GNPTG, GNS, GOLIM4, GOLM1, GOLM2, GPC1, GPR107, GPR108, GPR37, GRIK2, GRN, GUSB, GXYLT1, H6PD, HEXA, HEXB, HFE, HGSNAT, HLA-A, HLA-B, HLA-C, HLA-DMB, HLA-DPA1, HLA-DPB1, HLA-DQA1, HLA-DQB1, HLA-DQB2, HLA-DRA, HLA-DRB1, HLA-DRB3, HLA-E, HPSE, HPX, HS2ST1, HS3ST1, HS6ST2, HSP90B1, HSPA13, HSPA9, HSPD1, HSPG2, HYAL2, HYOU1, IARS1, ICAM1, ICAM2, IDS, IDUA, IFI30, IFNAR2, IGF1R, IGF2R, IGFBP3, IGSF3, IGSF8, IKBIP, IL13RA1, IL17RA, IL17RB, IL1RAP, IL4I1, IL4R, IL6ST, INSR, ITFG1, ITGA1, ITGA2, ITGA3, ITGA5, ITGA6, ITGA7, ITGAV, ITGB1, ITGB2, ITGB4, ITGB5, ITGB6, ITGB8, ITM2B, ITPRIP, JAG1, JKAMP, KHSRP, KIAA0319, KIAA0319L, KIRREL1, KLK11, KLK6, L1CAM, LAMA3, LAMA4, LAMA5, LAMB1, LAMB2, LAMB3, LAMC1, LAMC2, LAMP1, LAMP2, LAMP3, LCN2, LDLR, LEMD2, LEMD3, LFNG, LGALS3BP, LGMN, LGR4, LIF, LIFR, LIPA, LIPG, LMAN2, LMAN2L, LMF2, LNPEP, LOX, LRFN3, LRG1, LRIG3, LRP1, LRP10, LRP11, LRP12, LRP5, LRP6, LRP8, LRPAP1, LRRC8A, LRRC8E, LRRN1, LTBP1, LTBP2, LTBP3, LY75, LYPD3, M6PR, MAN2A1, MAN2A2, MAN2B1, MAN2B2, MANBA, MARCKS, MARCKSL1, MBP, MBTPS1, MBTPS2, MCAM, MCOLN1, MDGA1, MEGF8, MEGF9, MELTF, MERTK, MET, METTL9, MFAP3, MFAP3L, MFGE8, MFSD6, MGAT3, MGAT4B, MIA3, MICA, MICB, MILR1, MINPP1, MLLT1, MME, MMP15, MOXD1, MPZL1, MPZL2, MRC2, MSMO1, MST1R, MUC5AC, MYH9, MYORG, MYRF, NAAA, NAALADL2, NAGA, NAGLU, NAGPA, NBL1, NCAM1, NCEH1, NCLN, NCSTN, NDST1, NDST2, NECTIN1, NECTIN2, NECTIN3, NECTIN4, NEGR1, NEMP1, NEO1, NEU1, NFE2L3, NHLRC3, NMUR2, NOTCH1, NOTCH3, NPC1, NPC1L1, NPC2, NPTN, NPTXR, NRCAM, NRP1, NSDHL, NT5E, NUCLEOLIN, NUP210, OGFOD3, OLFM2, OLFM4, OSMR, OSTM1, P2RX4, P3H1, P3H4, P4HA1, P4HA2, P4HTM, PACC1, PAM, PBXIP1, PCDH1, PCDHAC2, PCDHB14, PCDHGA9, PCDHGB4, PCDHGB6, PCDHGB7, PCDHGC3, PCSK7, PCSK9, PCYOX1, PDGFB, PDGFRL, PDLIM1, PEX14, PFKP, PGAP3, PGAP6, PHB1, PIEZO1, PIGN, PIGR, PIGS, PIGT, PIK3IP1, PIP, PKD2, PKHD1, PLA2G15, PLAT, PLAU, PLAUR, PLBD1, PLBD2, PLD3, PLOD1, PLOD2, PLOD3, PLPP1, PLPP2, PLXDC2, PLXNA1, PLXNA3, PLXNB1, PLXNB2, PLXNB3, PLXND1, PNPT1, PODXL, PODXL2, POFUT1, POFUT2, POFUT3, POFUT4, POGLUT1, POGLUT2, POGLUT3, POMGNT2, POMK, PON2, PON3, PPA1, PPIA, PPIB, PPIC, PPM1L, PPT1, PPT2, PRCP, PRKCSH, PRNP, PROM1, PRRC2C, PRSS22, PRSS23, PSAP, PSG4, PTDSS2, PTGFRN, PTGS2, PTK7, PTPRB, PTPRF, PTPRH, PTPRJ, PTPRK, PTPRM, PTPRS, PTPRU, PTPRZ1, PTTG1IP, PVR, PXYLP1, QPCT, QSOX1, QSOX2, RANBP2, RARRES1, RCN1, RDH11, RHBDF2, RNASE1, RNASET2, RNF13, RNF149, ROBO1, ROR1, RPN1, RPN2, RTN4R, RXYLT1, SARNP, SCAP, SCARB1, SCARB2, SCPEP1, SDK1, SEL1L, SEL1L3, SELENON, SELL, SEMA3C, SEMA3E, SEMA4B, SEMA4C, SEMA4D, SEMA4G, SEMA7A, SERINC3, SERPINA1, SERPINA3, SERPINA4, SERPINA5, SERPINE1, SERPINE2, SERPING1, SERPINI1, SEZ6L2, SFTA2, SGCE, SGSH, SIAE, SIDT2, SIL1, SIRPA, SLC11A2, SLC12A2, SLC12A4, SLC12A7, SLC12A9, SLC15A4, SLC1A5, SLC22A3, SLC26A2, SLC28A3, SLC29A1, SLC2A1, SLC2A13, SLC39A10, SLC39A14, SLC39A6, SLC3A2, SLC44A1, SLC44A2, SLC46A1, SLC4A7, SLC5A1, SLC6A14, SLC6A8, SLC7A1, SLC9A7, SLC9D1, SLCO3A1, SLCO4A1, SLCO4C1, SMPD1, SMPDL3A, SMPDL3B, SOD3, SORT1, SOSTDC1, SPINT2, SPOCK2, SPPL2A, SPRING1, SRC, SSR1, SSR2, ST14, ST3GAL1, ST3GAL4, ST3GAL6, ST6GALNAC1, ST6GALNAC2, STIM1, STIM2, STS, STT3A, STT3B, SUCO, SULF2, SUMF1, SUMF2, SUN2, SUSD1, SYNCRIP, SYPL1, SYT13, TACSTD2, TBL1XR1, TCN1, TCTN1, TCTN2, TCTN3, TFPI, TFPI2, TFRC, TGFB1, TGFB2, TGFBR2, TGOLN2, THSD4, TIA1, TIMP1, TINAGL1, TLR2, TLR3, TLR5, TM2D1, TM2D3, TM4SF4, TM9SF1, TM9SF3, TMED4, TMED9, TMEM106B, TMEM106C, TMEM131, TMEM132A, TMEM181, TMEM231, TMEM245, TMEM259, TMEM260, TMEM59, TMEM67, TMEM87A, TMEM87B, TMEM9, TMPRSS4, TMX3, TMX4, TNC, TNFRSF11A, TNFRSF11B, TNFRSF19, TNFRSF21, TOR1AIP1, TOR1AIP2, TOR1B, TOR2A, TOR4A, TPBG, TPD52L2, TPP1, TPST1, TPST2, TPX2, TRHDE, TRPV4, TSKU, TSPAN1, TSPAN13, TSPAN15, TSPAN3, TSPAN31, TSPAN33, TSPAN8, TTC17, TTYH3, TUBB, TWSG1, TXNDC11, TXNDC15, TXNDC5, UBXN4, UGGT1, UGGT2, UGT1A1, UGT2B15, UGT8, ULBP3, UQCRC2, UST, VASN, VCAN, VCP, VPS4B, VSIG1, VSIG10, VSIR, VTCN1, VWA1, VWA7, WFDC2, WFS1, WNT7A, YIPF3, ZNF880
Column: mmc3.xlsx-Table_2-Gene_names
Caption: Supplementary File 3

Genes (1475): A2M, ABCF1, ABCF2, ABHD11, ABLIM1, ABLIM3, ABRAXAS1, ACAA1, ACAA2, ACAD9, ACADM, ACADVL, ACAP1, ACAT1, ACIN1, ACLY, ACOT13, ACOT8, ACOT9, ACSF2, ACSL1, ACSL4, ACTA1, ACTB, ACTBL2, ACTG1, ACTL6A, ACTN1, ACTN4, ACTR10, ACTR1B, ACTR2, ACTR3, ADAM10, ADAM15, ADAM9, ADAR, ADD1, ADD3, ADGRG1, ADNP, ADRM1, ADSL, AFG3L2, AGK, AGPS, AGR2, AGRN, AHCY, AHNAK, AHSA1, AIFM1, AIMP1, AIMP2, AK2, AK4, AKR1C3, ALAD, ALB, ALCAM, ALDH18A1, ALDH1A3, ALDH1B1, ALDH4A1, ALDOA, ALKBH5, ALYREF, ANAPC13, ANLN, ANXA1, ANXA11, ANXA2, AP2A1, AP2A2, AP2B1, AP2M1, AP3S1, APRT, ARGLU1, ARHGDIA, ARPC1A, ARPC1B, ARPC2, ARPC3, ARPC4, ARPC5, ARPC5L, ASAH1, ASCC1, ASH2L, ASL, ATAD3B, ATIC, ATP1A1, ATP1B1, ATP1B3, ATP5F1A, ATP5F1B, ATP5F1C, ATP5F1D, ATP5ME, ATP5MF, ATP5MG, ATP5PB, ATP5PD, ATP5PF, ATP5PO, ATP6V1A, ATP6V1B2, ATP6V1D, ATP6V1E1, ATP6V1G1, ATXN2L, AZGP1, B2M, BABAM1, BACC1, BAG2, BAG6, BAIAP2, BANF1, BCAP31, BCAS2, BCKDHA, BCKDK, BCL2L1, BCLAF1, BDH1, BPHL, BPIFB1, BTF3, BUB3, C1QBP, C1orf116, C3, C8orf33, CACYBP, CALD1, CALM1, CALML5, CALR, CALU, CAND1, CANX, CAP1, CAPG, CAPN2, CAPRIN1, CAPZA1, CAPZA2, CAPZB, CARM1, CASP14, CAST, CAVIN1, CAVIN3, CBR1, CBR4, CBX3, CBX5, CCAR2, CCDC6, CCN1, CCT2, CCT3, CCT4, CCT5, CCT6A, CCT7, CCT8, CD2AP, CD2BP2, CD44, CD59, CDC37, CDC42, CDC5L, CDC73, CDH1, CDH3, CDK1, CDK2, CEP170, CETN2, CFL1, CGN, CHAF1B, CHCHD3, CHCHD6, CHDH, CHLSN, CHMP1A, CHMP1B, CHMP2A, CHMP2B, CHMP3, CHMP4B, CHMP5, CHP1, CHRAC1, CHTOP, CIRBP, CKAP4, CLIC1, CLINT1, CLNS1A, CLTA, CLTB, CLTC, CLU, CMPK1, CNOT12, CNP, CNPY3, COA3, COL18A1, COLGALT1, COMT, COPA, COPB1, COPB2, COPE, COPG1, COPS3, CORO1B, CORO1C, CORO2A, COX20, COX4I1, COX5A, COX5B, COX6A1, COX6C, COX7A2, COX7C, CPNE1, CPSF2, CPSF6, CPSF7, CPT1A, CPVL, CRELD1, CRKL, CSDE1, CSE1L, CSN3, CSNK2A2, CSNK2B, CSRP2, CSTF1, CSTF2, CTBP1, CTBP2, CTNNA1, CTNNB1, CTNND1, CTPS1, CTSB, CTSC, CTSD, CTTN, CYB5A, CYB5B, CYBA, CYC1, DAP3, DARS1, DBN1, DBNL, DBT, DCPS, DCTN2, DCTN4, DDB1, DDOST, DDRGK1, DDX1, DDX17, DDX19A, DDX21, DDX39A, DDX3X, DDX41, DDX46, DDX5, DECR2, DEFA1, DEK, DENR, DGKQ, DHDDS, DHX15, DHX36, DHX9, DIABLO, DIMT1, DIP2C, DIPK2A, DKC1, DLAT, DLG1, DLST, DMBT1, DNAAF10, DNAAF5, DNAJA1, DNAJA2, DNAJA3, DNAJB1, DNAJB11, DNAJB12, DNAJC10, DNAJC19, DNAJC9, DPF2, DPY30, DPYSL2, DRAP1, DRG1, DSG1, DSG2, DSP, DSTN, DYNC1H1, DYNC1I2, DYNC1LI2, DYNLL1, DYNLRB2, EBNA1BP2, ECH1, ECHS1, EEF1A1, EEF1A2, EEF1B2, EEF1D, EEF1E1, EEF1G, EEF2, EEFSEC, EFHD2, EFTUD2, EHBP1, EHD1, EHD4, EIF2A, EIF2AK2, EIF2B2, EIF2S1, EIF2S2, EIF2S3, EIF2S3B, EIF3A, EIF3B, EIF3C, EIF3D, EIF3E, EIF3F, EIF3G, EIF3H, EIF3I, EIF3J, EIF3K, EIF3M, EIF4A1, EIF4A2, EIF4A3, EIF4B, EIF4E, EIF4E2, EIF4G1, EIF5, EIF5A, EIF5B, EIF6, ELAVL1, ELOB, ELOC, EMC1, EMC10, EMC2, EMC7, EMC8, EMD, EML4, ENO1, ENO3, ENY2, EPB41L2, EPDR1, EPHA2, EPPK1, EPRS1, ERBB2, ERH, ERLIN1, ERLIN2, ERP29, ERP44, ESYT1, ESYT2, ETFA, ETFB, ETHE1, EWSR1, EXOC8, EXOSC1, EXOSC2, EXOSC3, EXOSC4, EXOSC5, EXOSC6, EXOSC7, EXOSC8, EZR, F11R, FAM120A, FARSA, FARSB, FASN, FAU, FBL, FBXO22, FECH, FEN1, FGFR1OP2, FIP1L1, FKBP4, FLNA, FLNB, FLOT1, FMR1, FUBP3, FUS, FUT8, FXR1, FXR2, FYTTD1, G3BP1, G3BP2, G6PD, GADD45GIP1, GALC, GALK1, GALNT3, GANAB, GAPDH, GAR1, GCLM, GCN1, GDI1, GEMIN6, GET4, GFM1, GGCT, GLG1, GLMN, GLYR1, GMPS, GNAI2, GNAS, GNB1, GNB2, GNPTG, GOLGA2, GOLGA5, GOLIM4, GOLM1, GOSR1, GPHN, GPI, GPX1, GRB7, GRN, GRPEL1, GRWD1, GSDMD, GSN, GSPT1, GSR, GSTK1, GSTP1, GTF2E2, GTF2I, H1-0, H1-10, H1-2, H1-3, H1-4, H1-5, H2AC18, H2AC4, H2AC6, H2AX, H2AZ2, H2BC12, H2BC26, H3-3A, H3C1, H3C15, H4C1, HADHA, HADHB, HBA1, HBD, HBE1, HDAC1, HDAC7, HDGFL2, HDLBP, HEXB, HIF1AN, HIGD1A, HINT1, HIP1R, HLA-DPB1, HLA-DRA, HLA-DRB1, HLA-DRB3, HLA-DRB4, HLA-DRB5, HLA-E, HLA-F, HLA-G, HMG20A, HMGA1, HMGA2, HMOX2, HNRNPA0, HNRNPA1, HNRNPA2B1, HNRNPA3, HNRNPAB, HNRNPC, HNRNPD, HNRNPDL, HNRNPF, HNRNPH1, HNRNPH2, HNRNPH3, HNRNPK, HNRNPL, HNRNPLL, HNRNPM, HNRNPR, HNRNPU, HNRNPUL1, HNRNPUL2, HOOK3, HP1BP3, HPX, HS3ST1, HSD17B10, HSD17B4, HSD17B8, HSP90AA1, HSP90AB1, HSP90B1, HSPA14, HSPA1A, HSPA1L, HSPA2, HSPA4, HSPA5, HSPA6, HSPA8, HSPA9, HSPB1, HSPD1, HSPE1, HSPG2, HSPH1, HTATIP2, HTRA2, HUWE1, HYOU1, IARS1, IARS2, ICAM1, IDH1, IDH2, IDH3A, IDH3B, IDH3G, IFI16, IFI35, IGF2BP1, IGF2BP2, IGF2BP3, IGLL5, IK, IKBIP, IL18, ILF2, ILF3, IMMT, IMPDH1, IMPDH2, IQGAP1, IRF2BP2, ITGA3, ITGA6, ITGAV, ITGB1, ITGB4, ITGB5, ITGB6, IWS1, JCHAIN, JUP, KARS1, KDM1A, KHDRBS1, KHDRBS3, KHSRP, KIF5B, KPNB1, KPRP, KRT1, KRT10, KRT12, KRT13, KRT14, KRT16, KRT17, KRT18, KRT19, KRT2, KRT23, KRT4, KRT5, KRT6B, KRT6C, KRT7, KRT73, KRT74, KRT77, KRT78, KRT8, KRT84, KRT85, KRT9, KTN1, LACTB, LAD1, LAMA3, LAMA5, LAMB1, LAMB2, LAMB3, LAMC1, LAMC2, LAMP2, LAP3, LARP4B, LCN2, LCP1, LDHA, LDHB, LEMD2, LETM1, LGALS1, LGALS3, LGALS3BP, LIMA1, LIMCH1, LIN7C, LMAN1, LMNA, LMNB1, LMNB2, LMO7, LOC102724594, LRPAP1, LRRC47, LRRC59, LRRFIP1, LRRFIP2, LSG1, LSM1, LSM12, LSM14A, LTF, LUC7L, LUC7L2, LUC7L3, LYRM7, LYZ, MACROD1, MACROH2A1, MAFF, MAFK, MAGOH, MAOB, MAP1B, MAP4, MAP7D1, MAPK1, MAPK3, MAPKAP1, MAPRE2, MARCKS, MARCKSL1, MAT2A, MAT2B, MATR3, MBNL1, MCCC1, MCCC2, MCM3, MCM4, MCM7, MDH2, MEAF6, MECP2, MFAP1, MIA3, MIF, MISP, MMAB, MOGS, MORF4L1, MORF4L2, MPHOSPH6, MPLKIP, MRE11, MRM1, MRPL1, MRPL10, MRPL11, MRPL12, MRPL13, MRPL14, MRPL15, MRPL16, MRPL17, MRPL18, MRPL19, MRPL2, MRPL21, MRPL22, MRPL23, MRPL24, MRPL27, MRPL28, MRPL30, MRPL38, MRPL39, MRPL4, MRPL41, MRPL43, MRPL44, MRPL45, MRPL46, MRPL49, MRPL50, MRPL51, MRPL52, MRPL53, MRPL58, MRPL9, MRPS10, MRPS14, MRPS17, MRPS18B, MRPS22, MRPS23, MRPS26, MRPS27, MRPS28, MRPS30, MRPS31, MRPS33, MRPS35, MRPS5, MRPS6, MRPS7, MRPS9, MRTO4, MT-CO2, MTA2, MTCH2, MTHFD1, MTHFD2, MTREX, MUC5B, MVP, MX1, MYEF2, MYH10, MYH11, MYH14, MYH9, MYL1, MYL12B, MYL4, MYL6, MYL6B, MYL9, MYO18A, MYO1E, MYO6, MYOF, NABP2, NACA, NAMPT, NAP1L1, NAP1L4, NAPA, NAPG, NASP, NBN, NCBP2, NCEH1, NCLN, NDUFA10, NDUFA12, NDUFA13, NDUFA2, NDUFA5, NDUFA6, NDUFA7, NDUFA8, NDUFA9, NDUFAF3, NDUFB1, NDUFB10, NDUFB4, NDUFB9, NDUFC2-KCTD14, NDUFS1, NDUFS2, NDUFS3, NDUFS4, NDUFS5, NDUFS6, NDUFS7, NDUFS8, NDUFV1, NDUFV2, NEK7, NES, NF2, NFS1, NHERF1, NHERF2, NHP2, NIFK, NIPSNAP1, NIPSNAP2, NKIRAS2, NME2, NMT1, NOB1, NOLC1, NOMO3, NONO, NOP10, NOP16, NOP2, NOSIP, NPM1, NPM3, NSF, NSUN2, NTPCR, NUCB1, NUCLEOLIN, NUDC, NUDT21, NUFIP2, NUMA1, NUP54, NUP93, NUP98, NXT2, OAT, OCIAD1, OCIAD2, OGDH, OPA1, ORC2, ORM1, ORM2, OS9, P4HA1, P4HA2, P4HB, PA2G4, PABPC1, PABPC4, PABPN1, PACSIN3, PAF1, PAICS, PALLD, PAM16, PARP1, PARP4, PAWR, PBDC1, PBXIP1, PCBD1, PCBP1, PCBP2, PCK2, PCMT1, PCNA, PCYT1A, PDCD10, PDCD6IP, PDHA1, PDHB, PDIA3, PDIA4, PDIA6, PDLIM4, PDLIM7, PDRG1, PDXDC1, PDZD11, PDZK1IP1, PECR, PFDN1, PFDN2, PFDN4, PFDN6, PFKFB3, PFKL, PFKP, PFN1, PFN2, PGAM1, PGAM5, PGK1, PGRMC1, PGRMC2, PHB1, PHB2, PHF5A, PHGDH, PHLDA1, PICALM, PIGR, PIH1D1, PIP, PKM, PKP2, PKP3, PLAU, PLD3, PLEC, PLEKHA5, PLGRKT, PLK1, PLOD1, PLOD2, PLOD3, PLRG1, PLXNB2, PML, PMPCB, PNKP, POLB, POLDIP3, POLE3, POLR1C, POLR1D, POLR2C, POLR2H, POLR2L, POLR3D, POTEF, POTEJ, PPA1, PPA2, PPIA, PPIB, PPID, PPIE, PPIH, PPIL1, PPL, PPP1CA, PPP1CB, PPP1CC, PPP1R10, PPP1R12A, PPP1R12C, PPP1R13L, PPP1R18, PPP1R9B, PPP2CB, PPP2R1A, PPP4C, PPP6C, PQBP1, PRDX1, PRDX2, PRDX3, PRDX4, PRDX6, PRKAR2A, PRKDC, PRKRA, PRPF19, PRPF3, PRPF31, PRPF38A, PRPF4, PRPS2, PRR4, PRSS1, PSAP, PSIP1, PSMA1, PSMA2, PSMA3, PSMA5, PSMA6, PSMA7, PSMB1, PSMB4, PSMC1, PSMC2, PSMC3, PSMC4, PSMC5, PSMC6, PSMD1, PSMD10, PSMD11, PSMD14, PSMD2, PSMD3, PSMD4, PSMD6, PSMD7, PSME1, PSME2, PSME3, PSPC1, PTBP1, PTMA, PTPN2, PTPRK, PTRH1, PTRH2, PUF60, PURA, PURB, PYCR1, PYCR2, PYCR3, PYGB, PZP, QKI, RAB11A, RAB11FIP1, RAB14, RAB1A, RAB21, RAB5A, RAB5C, RAB7A, RABL3, RAC2, RACK1, RAD23B, RAE1, RAI14, RALY, RALYL, RAN, RANBP1, RANGAP1, RARRES1, RARS1, RASAL1, RAVER1, RBBP4, RBBP7, RBM10, RBM14, RBM17, RBM3, RBM39, RBM4, RBM42, RBM8A, RBMX, RBMXL1, RBPMS, RCC2, RCN1, RCN2, RDH11, REPS1, RFC4, RHOC, RHOG, RNMT, ROMO1, RPA1, RPA3, RPAP3, RPIA, RPL10A, RPL11, RPL12, RPL13, RPL13A, RPL14, RPL15, RPL17, RPL18, RPL18A, RPL19, RPL21, RPL22, RPL23, RPL23A, RPL24, RPL26, RPL27, RPL27A, RPL28, RPL29, RPL30, RPL31, RPL32, RPL34, RPL35, RPL35A, RPL36, RPL36A, RPL37, RPL37A, RPL38, RPL39, RPL4, RPL5, RPL6, RPL7, RPL7A, RPL8, RPL9, RPLP0, RPLP1, RPLP2, RPN1, RPN2, RPRD1B, RPS10, RPS11, RPS12, RPS13, RPS14, RPS15, RPS15A, RPS16, RPS17, RPS18, RPS19, RPS2, RPS20, RPS21, RPS23, RPS24, RPS25, RPS26, RPS27, RPS27A, RPS28, RPS29, RPS3, RPS3A, RPS4X, RPS5, RPS6, RPS7, RPS8, RPSA, RRBP1, RSL1D1, RSU1, RTCB, RTRAF, RUVBL1, RUVBL2, S100A10, S100A11, S100A13, S100A14, S100A16, S100A6, S100A7, S100A8, S100A9, SACK1D, SAE1, SAFB, SAMHD1, SAP30BP, SARS2, SART1, SART3, SCFD1, SCGB1D2, SCIN, SDF2, SDF2L1, SDF4, SDHA, SDHB, SDK2, SEC11A, SEC13, SEC31A, SEC61B, SEH1L, SERBP1, SERPINA3, SERPINC1, SERPINH1, SET, SF1, SF3A1, SF3B1, SF3B2, SF3B3, SF3B4, SF3B5, SF3B6, SFN, SFPQ, SFXN1, SFXN3, SGTA, SH3GLB1, SHMT2, SHTN1, SKIC8, SLC25A10, SLC25A11, SLC25A24, SLC25A3, SLC25A4, SLC25A5, SLC25A6, SLIRP, SLPI, SLX9, SMARCC2, SMARCE1, SMG9, SND1, SNRNP27, SNRNP40, SNRNP70, SNRPA, SNRPA1, SNRPB, SNRPB2, SNRPC, SNRPD1, SNRPD2, SNRPD3, SNRPE, SNRPF, SNRPG, SNTB1, SNU13, SNW1, SNX33, SOD3, SORBS2, SORD, SPATS2L, SPCS2, SPIN1, SPINT2, SPTA1, SPTAN1, SPTBN1, SPTLC1, SQOR, SRFBP1, SRP14, SRP68, SRP72, SRP9, SRPK1, SRPRB, SRRM1, SRRM2, SRSF1, SRSF10, SRSF11, SRSF2, SRSF3, SRSF4, SRSF5, SRSF6, SRSF7, SRSF9, SSB, SSBP1, SSR2, SSRP1, ST13, STAT1, STATH, STAU1, STIM1, STIP1, STK39, STOML2, STRAP, STRN, STUB1, STX16, STX4, STX7, SUB1, SUCLG1, SUCLG2, SUGT1, SVIL, SYMPK, SYNCRIP, TACC1, TAF15, TAGLN2, TARDBP, TARS2, TBL1XR1, TBL2, TCOF1, TCP1, TES, TFAM, TFG, TFRC, TGFBI, TGFBR2, TGM2, THBS1, THEM6, THOC7, THRAP3, THYN1, TIMM29, TIMM44, TIMM50, TINAGL1, TJP1, TJP2, TKFC, TKT, TLN1, TMA16, TMED10, TMED9, TMLHE, TMOD3, TMPO, TMSB4X, TOMM20, TOMM34, TOMM40, TOMM70, TOP2A, TOR1AIP1, TPD52, TPD52L2, TPI1, TPM1, TPM2, TPM3, TPM4, TPP1, TRA2A, TRA2B, TRAP1, TRIM21, TRIM25, TRIM28, TRIM4, TRIOBP, TRIR, TRMT10C, TRMT112, TRMT61A, TRUB1, TSEN34, TSG101, TSLIG3A, TSLIG3B, TSNAX, TUBA1B, TUBA1C, TUBA4A, TUBB, TUBB3, TUBB4B, TUBB6, TUFM, TXLNA, TXNDC12, TXNDC5, TYMP, U2AF2, U2SURP, UBA1, UBAP2L, UBE2N, UBE2V1, UBL4A, UBQLN1, UBQLN2, UBXN4, UGDH, UGGT1, UGP2, UHRF2, UNC45A, UPF1, UQCRC1, UQCRC2, UQCRH, UQCRQ, USP10, USP37, UTS2, UXS1, VAPB, VARS1, VASP, VAT1, VBP1, VCL, VCP, VDAC1, VDAC2, VILL, VIM, VPS28, VPS37B, VPS39, VPS4A, VPS4B, VTN, WARS1, WDR55, WDR82, WIPF2, WTAP, XRCC1, XRCC5, XRCC6, YBX1, YBX3, YWHAE, YWHAG, YWHAH, YWHAQ, YWHAZ, ZC3H15, ZC3HAV1, ZFP91, ZFR, ZGPAT, ZNF185, ZNF207, ZNF326
Column: mmc8.xlsx-LFQ_of_HLA_protein_from_immunop-Gene
Caption: Supplementary File 8

Paper: PMC10580047 (part 6 of 6)
